Paper: PMC10648658
Gene lists read by software from the paper's tables and supplementary files (Rummagene). Names were converted to human gene symbols, whatever the organism studied; row order is not kept.

Column: molecules-28-07451.nxml--Names_of_the_Receptors
Caption: docking with six core components, and the results are shown in Figure 7 and **Table 4**  The top 10 cardiovascular-related disease targetsHSP90AA1SRCESR1HSPA8APPAHREGFRPLGCYP1B1HDAC1
Genes (10): SRC, HDAC1, PLG, AHR, ESR1, HSPA8, HSP90AA1, EGFR, CYP1B1, APP
